Paper: PMC4826264
Gene lists read by software from the paper's tables and supplementary files (Rummagene). Names were converted to human gene symbols, whatever the organism studied; row order is not kept.

Column: oncotarget-07-5042.nxml--Unnamed_4
Caption: The discovery cohort included 9**2**  SNPs significantly associated with breast cancer in patients who received anthracycline-based CTF chemotherapy regimens in discovery cohortGeneKIF16BRSU1DAB1PPFIA1PINK1RORATSHZ2PLCG2YWHABWT1MAP3K1TBX3CAV2ANXA2H3F3CFAT4SNAI2KDM3AKLF4ARHGAP22RARBSTK3PPAP2BMAP1LC3B2CDA
Genes (25): MAP3K1, TSHZ2, DAB1, MAP1LC3B2, PLPP3, CDA, WT1, H3-5, PPFIA1, RORA, ANXA2, ARHGAP22, YWHAB, FAT4, TBX3, SNAI2, PLCG2, KIF16B, STK3, KLF4, CAV2, RARB, RSU1, PINK1, KDM3A
